Paper: PMC8650502
Source: Rummagene, which extracts columns of genes from supplementary tables. Genes are given as human symbols even where the study used another organism, and not in the table's order.

Column: fcell-09-753456.nxml--Unnamed_0
Caption: tumor aggressiveness. These findings demonstrate that aberrant activation of several TFs exacerbate PDAC progression (**Table 1**)  Overview of the individual TFs and their effects upon elevation in primary PDAC tumors. Influence on cellular identity, subtype, tumor characteristics and biological processes are highlighted. An upward pointing arrow (↑) indicates promoting effects, a downward pointing arrow (↓) inhibitory effects, a minus symbol (−) nor promoting nor inhibitory effects. Blank cells reflect that the process was not analyzed or no conclusion could be drawn from the indicated studiesTFYap1GLI2ETV1MAZKLF7SMAD4SMAD4−/−RUNX3TGIF1PDX1GATA6FOXA1FOXA2HNF4αHNF1αSIX1SIX4BACH1ZEB1SNAI2SOX2PRRX1APRRX1B
Genes (18): BACH1 ETV1 FOXA1 FOXA2 GATA6 GLI2 KLF7 MAZ PDX1 RUNX3 SIX1 SIX4 SMAD4 SNAI2 SOX2 TF TGIF1 ZEB1
